Paper: PMC11196699
Source: Rummagene, which extracts columns of genes from supplementary tables. Genes are given as human symbols even where the study used another organism, and not in the table's order.

Column: 41598_2024_Article_61762.nxml-Table_1-Gene
Genes (11): CENPF ANLN PBK IQGAP3 TROAP TRIP13 TPX2 UBE2C ECT2 DIAPH3 DEPDC1

Column: 41598_2024_61762_MOESM1_ESM.xls-Early_vs_advanced-IGKV1D-33
Genes (12): SYCE1 SLC13A5 PGA5 SLC43A1 SLCO1B3-SLCO1B7 PGA4 SLCO1B1 NPBWR1 KNG1 PGA3 ALB TPSD1

Column: 41598_2024_61762_MOESM1_ESM.xls-Early_v_Normal-HES2
Genes (61): CSAG3 GCNT4 FAP DQX1 MYEOV S100A11 IQGAP3 IGF2BP3 RHOV SLC52A2 MINAR1 HOXB7 TMEM132A CDKN2A MDK TOP2A TEDC2 H2AC4 PYCR1 SERPINB5 NME1 VIPR1 KIF26B ECT2 MRAP2 CYP1A1 ENC1 REG4 CXCL5 SLC25A34 DOCK3 ARF4 CENPF MMP11 SLC47A1 TRIP13 ANLN NEK2 BMAL2 FBXO24 MCF2 ALKAL2 TROAP CCDC3 PBK SALL4 TMED9 DIAPH3 TPX2 CDH3 CTHRC1 DEPDC1 UBE2C PACC1 ARHGAP11A-SCG5 VCAN NLN GRIN2D MEX3A GPRIN1 ANKS1B

Column: 41598_2024_61762_MOESM1_ESM.xls-Normal_v_Advanced-PRDM16
Genes (410): PCDH10 ZNF540 SLC35C1 PON2 WNT3 LPA ZNF536 STRADB SRM NIBAN1 SOCS2 ARHGAP10 S100A11 SULT1E1 CYP3A7 SALL4 SCD DES PGM5 ANLN LAMC2 LIPA KCNH1 KCNA2 SLC37A2 CDKN2A VIP CREG2 LAMP5 SLC22A1 PDIA4 IGF2BP3 ENO1 TTLL7 MTHFD1 PHYHIP CEMIP RSPH4A RAI2 PPP1R14B KLK8 ADCYAP1R1 NLN SLC43A1 PLOD3 ENC1 GSTM2 KNSTRN SMPDL3B CXCL5 ZFP2 EBPL EEF1AKMT4 FN1 HPSE2 GOT1 RHOV ADAMTS8 RAET1L ECI2 CCNE1 P3H1 FGF2 TMEM35A CBX7 SLC16A1 FMN2 SYT12 SYT17 PLIN5 CENPC FAM184A CNDP1 C4BPB MYL9 ESM1 GINS1 PRAME TMEM123 YIF1B ACTG2 RFLNA CPA4 CGREF1 CPNE7 ZNF483 HSPB6 TRIM29 PRR11 ALDH3B2 HSPB7 KIF23 SLC14A1 SLCO1B3 SND1 CACNA1B SNX21 C5orf46 SOX10 SDS TUB KNG1 EFNA3 YKT6 COLGALT1 TNFRSF11B C8G AHNAK2 ERCC2 HES2 CCNI VEGFD IRAG1 APOC1 MAGEA3 PADI1 ACMSD HDAC4 TEDC2 B4GALT2 NOVA1 MFAP4 GRIA1 PBK CXCL6 P3H4 MYO10 MUSK NT5DC2 PKIG TMED9 PLN LMOD1 HMGA2 TXNDC9 KIF26B SYNM DLL1 GORASP2 MMP11 FXYD6 FGD6 ITGA8 CTSZ PDIA6 SORBS1 ADCY5 UST RUVBL1 MAPT SLC25A22 BEX4 SGCA SNX22 BRSK2 UBE2C ALPP ITPR1 CCL20 SACK1A TOMM40 FHL1 SLC52A2 FAM180B ANO7 POPDC2 ACTL6A MYOC GRIK3 PYCR1 ZNF14 SYNPO2 SLC13A5 SLC47A1 SLC37A4 FRZB UBAP1L APCDD1 PSD PBX1 BMX PSMD14 CCDC171 NMU DQX1 TRIP13 ANXA10 ZNF641 COA6 PRUNE2 CDH2 RNF150 IGFBP3 LCN10 COL4A6 MCF2 IL4I1 ESPL1 ADI1 CSAG3 EME1 NME1-NME2 DIRAS3 MDH2 TPSG1 CNN1 JPH1 CRELD2 MYH11 KDELR3 APOE PPP1R12B DCBLD1 TRIM63 DPT DNAJC27 SAPCD2 CRLF2 POU6F1 DDOST SOX17 ARHGAP11A-SCG5 AMBP BEND5 LDHA TRAM1 ATP5MF TAFA4 ZNF676 SCN5A AGTRAP REEP4 PAFAH1B3 RADIL GRHPR AKAP6 ECT2 PPIB CDH3 CDK1 GRIK5 ALPG ATP6V1C2 SLC26A6 CYB5A SLC22A2 SEC61G HSD17B4 SSBP2 PUS7 IQGAP3 DIAPH3 HMMR PLOD1 PI3 PLA2G6 DCHS2 CD276 SRD5A1 FAM181B ZMAT1 MEX3A GLP2R ADGRG2 S100A16 CAB39L TROAP MATN3 SORCS1 CCT5 AP2S1 TIMP1 TMEM214 KL PLP1 MDK SLCO1B3-SLCO1B7 PRIMA1 TTYH3 FXYD6-FXYD2 KIF20A REEP1 PLXNA1 CENPF NME2 UQCC2 SRD5A2 DSG3 FOXF1 SHMT2 ECRG4 KRT13 VWC2 SLC50A1 LRFN4 LRRC31 TMEM132A SUSD5 NME1 IQGAP2 PRDM11 CHID1 AGPS ISOC2 PLEK2 P4HB PNCK SEC14L4 DERL1 MPZ CAMK2N2 ANKS1B ARHGAP44 OSTC GTF2A1L CELSR1 PINLYP EMX2 MCM4 FAM162B CP TRIB3 GLDC PKHD1L1 KIF18A STAG3 RPS6KA4 KLHL33 DEPDC1 STEAP3 ANO4 FMO5 UGGT1 GGH CHST6 PCSK9 IGFL2 WNT10A CASQ2 MYEOV TPSD1 MRPL17 NDE1 TMEFF2 GARS1 VAMP2 MAPRE2 SSC4D SMAD9 TMEM37 TRPV4 SLC39A11 CDKN2B FZD10 BZW2 C1QTNF7 NAP1L2 RUVBL2 APBB1 PDZRN4 SERPINB5 PIANP TPX2 GPRIN1 SAC3D1 ADH1A GNAZ GMPPA TMEM178A KHK POSTN SLC25A34 ALKAL2 IGSF10 C1orf115 MECP2 RIC3 DIO1 PEBP4 NPM3 GPC5 SSR3 ITPA PRPH ATP1A2 GPRASP1 CST2 EFCC1 C4BPA NUP62 CELSR3 NEXMIF GRIN2D VTN KRT222 NEK2 SCAP LRRC55 AMACR KRT6B HDGF CENPN SLC38A7 KCNA5 PKM LONP2 MAMDC2 CYP3A7-CYP3A51P LRRC59 IGF2BP1

Column: 41598_2024_61762_MOESM1_ESM.xls-Common_gene_signature-HES2
Genes (43): SLC25A34 NME1 MMP11 MDK ENC1 RHOV ALKAL2 S100A11 CENPF TEDC2 CXCL5 TMED9 ARHGAP11A-SCG5 TMEM132A SALL4 KIF26B DIAPH3 TRIP13 NEK2 CDH3 SLC47A1 UBE2C CSAG3 MYEOV PBK NLN DEPDC1 MEX3A PYCR1 TROAP DQX1 ECT2 TPX2 GPRIN1 SERPINB5 ANKS1B ANLN IQGAP3 GRIN2D CDKN2A MCF2 IGF2BP3 SLC52A2

Column: 41598_2024_61762_MOESM2_ESM.xls-Supplementary_File_2-display_name
Genes (12): DEPDC1 ANLN ECT2 UBE2C NEK2 PBK TRIP13 TROAP TPX2 CENPF DIAPH3 IQGAP3
